Source: Rummagene, which extracts columns of genes from supplementary tables. Genes are given as human symbols even where the study used another organism, and not in the table's order.

Genes (18): ACTB, ALKBH5, CREB5, ESR1, FTO, GAPDH, HBEGF, HNRNPC, METTL14, METTL3, RBM15, TGFA, WTAP, YTHDC1, YTHDC2, YTHDF1, YTHDF2, ZC3H13
Column: mmc1.pdf-0-E-cadherin

Paper: PMC13756088
